Paper: PMC6428685 (part 1 of 6)
Source: Rummagene, which extracts columns of genes from supplementary tables. Genes are given as human symbols even where the study used another organism, and not in the table's order.

Column: NIHMS1003476-supplement-Data_S2.xlsx-imPC_vs_MB-GENE_NAME
Caption: RGS5, MCAM, and CD248 with no or minimal upregulation of SMC genes (Figure 3E; **Data S2**)
Genes (2114): FOXF2, TBX18, RHBDF2, COL11A2, CAVIN4, STARD4, VLDLR, LGALS1, VRTN, SLC30A7, B4GALT4, IFI35, IGLON5, SCFD2, GALNT13, SERPINE1, KIF3B, NUDT10, SSC4D, ABHD17C, DPYD, CHAC1, DGKK, MGAT3, NDEL1, SYS1, ZBTB4, SRPRB, TRNP1, SP5, NIT2, ALDH3B1, RRAGA, EBF2, EHD2, ERBB4, PPP3CC, TPRA1, KRT18, GABARAPL1, CAPN6, CAV1, SLC30A4, PLPP2, RADX, SDF4, XYLT1, LRRC4, ABITRAM, IL10RB, PTS, PLXNC1, SCUBE1, SCG2, IQGAP1, CFL2, STAT1, CD151, USP18, TNFSF11, SNED1, SLC35F6, COPS6, TMEM184B, ACKR3, NFE2L2, TNFRSF10C, PHB2, KIAA2013, SNAPC1, PYCARD, ATP6V0E2, GALNT17, OSGIN2, MSMO1, F3, AIFM2, CDH7, CRLF1, SLC2A1, SLFN12, CEBPA, PLEKHA3, NT5DC3, NDNF, IL20RB, ZDHHC16, SLC12A4, CCDC88A, GBE1, SEC31A, DDX60L, EPS8L2, OPTN, ABLIM3, TIMELESS, FBXO31, MYB, SLC7A5, SDSL, LDLR, SHD, DNAJC15, APOBEC3F, FAM120A, BAG2, PROCR, LAMC1, TUBG2, CADPS2, SOCS5, DOCK9, FHL2, AREG, PDE5A, KIF13B, SHC4, MCAM, CPAMD8, SLC25A44, MPIG6B, SELENOM, SEL1L3, CNR1, CACNG4, LRRTM4, FANCA, PCDH17, ST6GALNAC3, ANO1, USP53, USP51, ZNF681, TMED5, MICAL2, BCKDK, TSPO, CCDC150, NFE2L3, IL17RD, RIN2, KDM4C, MALL, NCR3LG1, RHBDF1, SLC35A1, DAB2, TLCD2, SAMD9, MMP19, MAN1B1, IFNAR2, RIN1, DUSP3, EPHB1, SYT9, MFSD12, CHSY3, TCF7, ALDH1A1, SALL3, CIB1, PLPPR5, PALD1, TM9SF4, SEMA3A, ELFN1, RFC3, SH3GLB1, AR, TRO, FDPS, NAV3, SLC35F5, GALNT10, SLC35F2, PPP1R3C, TM7SF3, MSX1, ADCYAP1R1, AHR, RAI2, FZD3, SYNJ2, GLIPR1, TM2D2, PRRT4, TLN1, CTTNBP2NL, PRRX1, RELN, RNF157, NRIP3, MNAT1, TMOD2, PLD1, ARHGAP23, FAM174B, TOM1L2, THTPA, DSTN, NEFL, DAPK3, BHMT, THSD4, SPTY2D1, NXPE3, CAST, RNF213, RGS3, FAM110B, PIK3IP1, DCUN1D5, TNFRSF10D, AFF2, HMX1, MYBL1, FOS, STMN2, TBC1D8B, TMEM25, GPC3, PSMB8, DAAM2, COL23A1, TGM2, MAP7D3, FREM1, TEAD1, NPAS2, RTN4, ZIK1, ADIPOR1, UXS1, DCBLD2, SNTB2, CD69, DDX60, COG7, LUZP2, CANX, COL9A1, COCH, SLC16A3, EPB41L3, PRKAR2A, MMP16, PXN, CCND1, ZDHHC11, YIPF2, NRG1, GDE1, CHST3, MERTK, GLCE, GSS, MEOX2, SLC39A14, ACSF3, ITGB1, CTTNBP2, TOR1AIP2, BNIP3, STXBP2, ARHGAP28, DLX2, SGCB, PRDX6, BMF, DISP1, EPHA2, SYT13, DOCK10, PTPRF, STC2, MPPED2, MCF2L2, BAHCC1, SLCO3A1, LEPR, RAC2, CAT, SFXN1, FHOD3, MAN2B2, CXCR4, NR6A1, PDIA4, CD248, HSD17B4, BFAR, ABI3BP, GRM3, SEMA4F, ZDHHC7, SORCS1, MCM2, POFUT2, FAT3, MARVELD1, RIMBP2, SLC25A43, SYT2, EMC1, NACC2, PHLPP2, NDRG4, UGCG, NCCRP1, SIL1, INSIG1, CEMIP2, KDELR3, MAPK10, AGPAT3, CNN2, COL6A6, PTCHD1, CHTF18, STARD8, KANK1, KIF1C, NT5E, EFEMP1, RTKN2, LPP, PXDC1, IL7R, SIAE, SEMA6D, CNTNAP4, DENND3, PLK3, FRRS1, RIN3, SELP, SDF2L1, SYNPO, DUSP4, GNAZ, ZBTB18, TMEFF1, KLHL4, SYAP1, PTPRN2, TMCO4, IFITM2, PCSK5, EMC9, DNAAF19, GSDME, CLDN1, DTX2, APRT, ARSD, PDP1, UHMK1, MAP1A, GSR, CACNA1G, ADAMTS9, BNC2, TMEM200A, ATP13A2, PDGFC, SHROOM2, CXCL8, TRIB3, REEP3, SUMF1, HSPA5, RARRES2, MICA, TMCO1, GALNT2, LRRN1, RAB34, INHBB, TCN2, ITPRIPL2, SEL1L, SLC66A3, TAFA2, LPIN1, TYRP1, NRG3, RCAN3, NPC1, GAL3ST4, ARK2N, ALDOC, BCAM, TMEM255A, KIAA0930, PISD, ADAMTSL4, DIO2, ADAM19, SLC25A1, MLPH, PCDHB15, KCP, XYLT2, NBPF3, PIK3R2, EMP1, EIF5A2, MEIS1, SPRTN, SLMAP, ADCY7, PLAT, OGFRL1, CD9, CAVIN1, CTSV, CALU, CEP68, HYOU1, TMED9, MAP3K20, ZDHHC12, IGSF3, APOL6, ERG, OLFML2A, DHX29, CLU, CD93, OSMR, FBXO22, OGFOD1, COL12A1, VCL, EPHB3, CTIF, SLC12A8, KIAA1671, IGFBP5, QSOX1, GNAS, TRPM4, GPX1, IGDCC3, TBR1, CNTNAP2, PI4K2B, PDIK1L, SLC20A1, PLA2G15, EPOP, TGFB3, DUSP10, FHL1, SRSF12, SYTL4, ADARB1, RSPH3, GRIP1, SLC7A11, HSPB8, RASSF7, SELENOW, PEX6, MOB3B, H2AC6, SYDE2, NAP1L2, DTX4, TFPI2, ASS1, EPRS1, JAK2, SYNGR2, N4BP2L1, ZIC3, ANKRD1, SPATS2L, SDK2, PLXNA4, ZNF564, TM7SF2, PTPRG, ALDH1L2, TRIM8, KCNH7, HOXA11, C11orf24, SORBS1, MAGT1, MAP3K7CL, TRMT2B, ERCC5, CINP, EGFLAM, NCOA7, SPCS2, ADGRL1, KCNJ5, EVI5, MPG, ACSL4, SLC10A3, TFE3, LIPG, PAQR5, MYCN, GLRX, YPEL1, PDGFRL, CA14, HLA-E, MYH9, TMEM158, FABP7, CARD16, KLHL27, ADCY2, SLC7A2, ST3GAL4, FREM2, IRF1, PHF11, HMOX2, KCNQ3, MYO10, FLNB, SEC13, CSTPP1, CCDC32, BTN3A1, GRIK3, SEMA3F, CNTNAP1, SEPTIN3, NKX3-1, MARCHF4, FRAS1, NOMO2, ACTN4, DSTYK, CACNA1C, CDH20, NRBP2, SERPINB7, ADGRF5, NBEAL1, EMCN, MSANTD3, KALRN, RALBP1, MGAT2, AXL, KIAA0319L, MED12L, ACOT7, B3GAT3, RIPOR2, MAFK, P2RX4, USO1, EFHD2, RUFY3, PAPPA, TAF12, ADAMTS18, MGAT5, STRA6, CACNA1H, REXO2, ADAMTS2, FSTL5, MBNL1, TXNRD2, NIBAN1, CACHD1, ISG15, LAMA1, A1BG, PTPRD, PLCL2, ELOVL2, LPAR6, PLCB1, CEP55, PREX2, PRRG1, AP1B1, GRAMD1C, FAM167A, ZEB1, EFR3B, HSD3B7, TNNI1, DCBLD1, RFTN2, PSME1, PALM2AKAP2, SRGN, LPAR4, MRPL33, FGF7, ACSL3, HEATR5A, ALPK2, TK2, KCTD15, FADS6, JCAD, STXBP6, ZC3HAV1, CEBPB, KIF3C, MRPL58, TRPA1, PNMA3, KIAA1549L, LAYN, SH3BGRL3, ABCC4, PCDH20, EZR, FBLN7, BEX2, GXYLT1, SLITRK3, ZBTB7A, GSTP1, DSC3, CREB3L1, EHD4, TMSB10, ITGA3, MINDY2, SP100, CKAP4, NUDCD1, FABP3, CHPF2, AMPH, PTPRU, KCNMA1, POP1, CLEC1A, EPHB2, PURG, PHKA1, DDIT4, ACO1, RAD51D, EYA1, SYNE3, TOR1A, FAM114A1, CCDC6, CD274, LYRM1, OLFM2, GTF2E2, DTL, HUNK, ITGA2, PCDH9, PDIA5, ATP1B2, MYDGF, PTPRT, PRNP, PDE3A, CARD11, VPS37A, KATNAL1, NEDD4, TMEM167B, ENPP2, STARD13, SPATA18, CNIH3, PGAM1, IDH3A, PTCHD4, PAX8, PLAC8, ARID3B, RAI14, ITGA11, RNF135, PLIN3, VWCE, ADGRD1, GNPNAT1, INAVA, CPVL, EPG5, CAPN2, LRRC17, TMSB15A, GNPDA2, EML1, SLC46A3, C1S, VTI1A, CCDC86, FAH, ICAM1, ACTR2, IFI6, MFSD1, TCF24, CORO2A, BLZF1, SLC35D2, SNX33, ELL2, BCL2L11, SPARCL1, EPHX2, CRIPTO, CBR3, PALS1, TSPAN12, PARD3B, TACC1, SERPINB8, ACER3, PDLIM2, RNF175, DMC1, BCL9, TMEM187, DLX5, ROR2, MAP3K5, RP2, C1RL, RFTN1, PIEZO2, MLKL, AP1S3, ZNF551, ERLEC1, MMP1, MTRF1L, AUTS2, MXRA7, LRATD2, SH2D4A, MED8, GTF2H5, BECN1, COPZ2, HACL1, LMNA, CHST15, PCOLCE, NADSYN1, LARP6, IRAK2, TEX2, TRIM32, BHLHE40, EOMES, ST8SIA1, NR1H2, CHPF, BFSP1, CD82, NDUFAF8, PIK3R1, NCOA3, TRAPPC5, RAP1GDS1, ME1, LMO7, COQ10B, AIF1L, NIBAN2, PCYT1A, SRXN1, ABCC1, SPRED3, BTN3A3, UACA, CLDN11, PPM1H, SLC7A3, L1CAM, FABP9, TUBB6, SFT2D2, ROBO2, DENND2A, CHST12, DSE, COMT, NOCT, SKAP2, RGS4, LIMA1, BACE1, ZNF469, SWI5, GPC4, SIK1, SH3KBP1, OLR1, CFH, MGLL, LACC1, TSPAN17, RGS5, MEGF6, EIF2S1, SCARB1, DHRS7, SEC23B, RRM2B, LIFR, RGS2, LRP11, FGD5, ARPC1A, ZNF704, VWA5A, PTRH2, FBN3, SLC14A1, PDE1C, PLCD3, IQSEC2, LINGO1, PDLIM3, SUV39H2, SCP2, POLR3G, FOSL2, NCK1, TDRP, TVP23B, NTN4, PYGB, BCL2L13, MATCAP1, LTBP3, GBA1, CDH12, RPS6KA2, RAB3IL1, ARID5B, CAMLG, CD63, TRIM71, SPIRE1, AK5, EPB41L4B, NEK6, ITPRID2, TTC39B, PLEKHA2, BCAR1, NCALD, ACOT9, CACNA1I, SKIDA1, LAMP1, B3GAT2, MEX3B, P4HA1, ERO1A, ANKRD6, LAMP2, TMEM74B, ODAD2, LEF1, NCOR2, TDRD7, NETO1, CDH8, TMEM65, WEE1, NKAIN1, L3HYPDH, CSMD3, SLC27A6, LAMB3, CYB5R2, WDR82, SLC6A15, GPC1, C7orf25, COA6, TSPAN7, ATL1, ATAD5, SLC39A7, ZNFX1, GREB1L, FEZ1, RPN1, NCS1, SLC22A23, PELO, AMIGO2, TUBB2A, HAND1, HTR2B, NCAPH, SEC31B, EMX2, PLD5, GPRC5A, GNG2, GRIK2, CCDC102B, MRPS12, CACNG8, NFIC, RAD9A, PDZD4, ADAMTS7, GPHN, LGR5, TAF13, COL1A1, CAP1, GPR149, IFNGR2, MYO9B, PAPSS2, ANO10, PLAUR, ABCA8, MCTP2, TNFSF4, SMOC1, MLC1, BOK, PLVAP, P4HTM, ADAMTS10, SNCA, SLC39A11, TFAP2B, EEA1, TM4SF1, TCF7L1, CGN, MACF1, PDE12, VEGFC, COL9A2, TRAM2, DAB2IP, TIMP2, PHF21B, BCS1L, ACBD3, ATG7, LRPAP1, ZDHHC15, CD59, ATP6V1D, L1TD1, OXTR, NDRG2, FMN2, TXNDC15, PPP1R7, TANGO6, MAP2, TCEAL5, RGS10, CPA4, DLK1, ACTR3, ARHGAP29, KRT8, MRPL36, S100A6, CLIP1, DNAJB4, PML, DOK6, PLGRKT, KLHL21, GCH1, P4HB, TSPYL5, CARMIL1, GPD1L, FAM107B, ATP1A2, MTCL1, GBP2, STX12, LAMB2, CAVIN3, CAPN1, PLXNB2, GAREM2, AGRN, RCAN1, PSMB9, MYOF, DYNLT3, COL2A1, TGFB1I1, HDX, NIPAL3, MCTS2, TGFB1, SLC16A9, MSI1, ITFG1, LOXL2, PLS3, ABL2, SP140L, TBC1D2, SRGAP1, PCSK9, ADCY9, IFIT5, NLRP1, CSRP1, EXT2, SDC4, HOXC8, FIGNL2, LGI1, IER5, TMEM100, RCN1, GALNT3, LRAT, CPPED1, FADD, SEC11C, DPP10, POLH, MYL9, GOLT1B, ALCAM, PNP, TTC27, B4GALT1, DRC11, ZSCAN20, HLA-B, GSTO1, MVP, SNX10, DDAH1, OAT, MYL12B, GALNT5, EXOC2, CDC42BPA, CAV2, KDSR, CMPK1, BRI3BP, ADRA2A, ZNF117, DNAAF9, ETHE1, MB21D2, PDLIM1, MMGT1, MCF2L, BTBD10, HERC6, LRRC59, LGALS3, SLC41A2, MORC4, DPY19L2, TMX3, SP110, PRRT3, RAB11FIP5, ITPR2, GPR180, FAT1, EPHA3, ZAP70, GOLGA3, COPB2, PDP2, NASP, TBC1D23, RELCH, SLC7A6OS, C6orf89, SLITRK5, SCN2A, VASN, PLPPR2, BBS10, RALYL, ASXL2, NKD1, LTBP2, NEXN, ADAM15, WDR47, SERPINB9, LRRN3, HBEGF, SLC35A2, SAE1, SLC9B2, TYMP, EDA2R, TTC13, PPFIBP2, SLC33A1, C2CD2, NDST3, GLIPR2, KCNA6, UNC5D, GPX8, CDKN1A, TRIM56, NQO1, DST, RET, OTUD1, ERGIC2, F2RL1, FSTL3, TXNDC5, SORCS2, SCRN3, SCUBE3, LXN, EXD2, OSBPL3, CPEB4, TWSG1, NECTIN3, TPST1, MAPK4, KXD1, TAP1, DNAJC21, TEN1, NTN1, SNTB1, RINT1, C1orf226, NUAK1, AKT3, ARMC9, IKZF2, SORT1, MN1, CXCL5, IGFBP6, TTLL7, HHEX, CTSZ, PLP2, LRR1, ELMO1, AXIN2, C10orf88, NUMBL, BAX, C1GALT1C1, COL8A1, PLBD1, PITRM1, GCNT2, SPEG, PARVA, CHN2, MARK1, SAMHD1, PTH1R, SERINC3, ADAMTS12, BGN, TSPOAP1, SPTLC2, LPCAT2, CD99L2, BAALC, MYH15, EPB41L4A, FGF10, DYNC1I1, PRELID3A, PAWR, MYO1E, MICB, MYRF, MRPL54, SLIT2, OBSCN, TM2D1, TIGAR, ACVR2B, UBTD1, NDUFC2-KCTD14, ZNF519, TUSC1, AAK1, SBK1, CD55, CFAP43, UEVLD, PDE7B, PCYT2, PLBD2, TRIM25, PGM3, ZNF423, FBXO9, NEFM, ADORA2B, ITGA2B, RAPGEF3, GCC1, ID1, DHFR2, LCA5, ZMYND11, FRA10AC1, OXCT1, ZPR1, DNAJC25, RUNX1, RYR3, HEBP1, ATP10D, NME3, SPON1, STK10, TCP11L1, CRIM1, CDC73, COL4A1, TXNDC11, SMIM10, ZNF300, RAB27B, MYO1C, CBX6, MOGS, COLGALT1, FAM234A, HMSD, PDE4DIP, FBXL18, GDPD5, VCAM1, SLC35D1, PTGS2, BCAT2, RTCA, EDEM1, CBX2, SGMS2, CHGB, NRCAM, BDNF, MYL12A, ACSS2, MICU3, PNPO, EDARADD, SCCPDH, RFPL2, EXOSC1, SEC22A, TNFRSF11B, PPP2R5A, CAPG, MSRB3, TAGLN2, PCDHB12, SP6, GOLGA4, ELN, NMI, MAMDC2, SHFL, MAOA, CAP2, ERAP2, THBS1, SSR3, VPS26B, NAPEPLD, EVA1A, SEMA6A, SQSTM1, SCN8A, BMP4, TMEM267, KEL, CREB3, RSU1, EXT1, CRAT, UBE3C, EDEM2, STAM2, RGS17, EDEM3, SRFBP1, RAD54L, MSX2, MMP24, APOL2, CDCA7, MRPS10, ARL4C, KPNA6, FLNC, TEP1, ITPR1, HERC5, C12orf75, CCDC71L, CTSB, CEMIP, RRAS, EMC7, LRP1, CTTN, PLEC, DPYSL4, WWC2, JRKL, TPM1, DTX3L, MYO3A, TXN, MTFR1, PTTG1IP, ADGRB2, ACOX1, NNMT, RWDD2B, KBTBD3, PERP, TAP2, JADE2, AMN1, SYNC, PPM1L, ARHGAP40, MDFIC, ANXA1, PPP1R14C, SNAI1, PPP1R21, POLE, SLIT1, CCN4, PTN, PCGF5, ASPH, FDXR, GRAMD2B, USP46, GLTP, ITM2A, LDLRAD4, KYNU, FOXC1, P3H1, PELI1, SEZ6L, SSTR1, SPOCK3, FKBP14, SLC67A1, TRIL, PYROXD1, CDCP1, CDH3, CCN1, SFRP2, ARPP21, SHE, SOX8, S100A16, GALNT6, VAV3, SPRYD3, CCDC50, AGA, TGFB2, FAS, NKX2-3, SPSB4, ADAMTS3, TTC39C, DNMBP, SRPX, RASGRF2, TMF1, ST3GAL5, SLC9D1, ITGA9, PCDHA10, KIT, TM9SF1, ECE1, PTPRJ, KDELR2, COPA, NCAM2, WDR1, SFXN3, RAB11FIP1, TTC9, CCDC68, C14orf132, HLA-C, RNF14, NME6, OSTC, NT5DC1, CDKN2B, ZBTB41, CARS2, POFUT4, MBOAT7, BMP7, LRRC8C, HOMER2, PARVB, TMEM151B, H6PD, SHOC2, TNFRSF10A, HTR1E, S100A10, NRXN1, CD2AP, POLD4, SYT6, BACE2, KLF11, RAB27A, TFB1M, SMIM29, OLFM3, RABGAP1L, PRR13, JUN, KIFC3, COG1, ARHGEF10, NFS1, FIG4, CD109, CACNB4, IFIT1, STON2, NFE2L1, ACTN2, EDIL3, CLIC1, BICC1, SLCO1A2, FKBP9, CRYZ, NCEH1, CGNL1, PCDHB9, PSMG4, GRIA3, GSN, DUS2, IL6, SOX6, TMEM9B, LMAN2, GNB5, LOXL4, FOXP1, ANXA7, ATP8A1, KRT19, SRPX2, GFPT1, SMAD3, PREP, KIRREL1, KLF6, TMEM63A, NEK7, CECR2, SAMD9L, ID2, TOR1B, LYPD6B, ZMAT3, TMEM62, GPRC5C, ANXA3, KCNH2, HS6ST1, FKBP1A, PHLDA1, KLHL5, DYNC1H1, PDZD11, AJUBA, ARHGEF18, FAM43A, ARRDC4, TUBB3, PI4KB, THBS2, TGFBR2, CYYR1, LDHA, CLEC1B, COTL1, HDAC1, CALR, SRSF9, WDR41, ORMDL2, DKK3, GAD1, PIGS, ULBP3, LRRFIP1, C3AR1, NGFR, GAPVD1, RIGI, PCSK6, NLGN4X, ZNF526, DBI, FGD4, WARS1, HS3ST3A1, VAT1L, RABEPK, ZFHX3, RNASEL, RIPK4, MANF, ZNF680, FYCO1, ARSB, DGKA, MEAK7, DPYSL3, IKBIP, CTNNA2, HSPA4L, SLC52A2, CNTN4, TMEM43, C18orf32, NABP1, BMP2, CCDC9B, NF2, PIK3CD, RNPEPL1, MMRN1, CYB561, RBMS2, BCAT1, SEC22C, BMAL1, STBD1, ARK2C, SCML2, REEP5, CCDC112, SSH3, CES1, TRDN, RUBCN, VASP, LCP1, CNTFR, LHX2, TTC7A, TFAP2A, PRAG1, CASP4, PRKCA, EIF2AK4, LIN28A, KLF15, WFS1, BLOC1S2, SLC35C1, SALL4, SLC24A2, EPDR1, SLC25A51, ERMAP, FST, ITGB5, NUP62CL, KLHL13, KLHL2, HOXA3, HSPB6, CXCL1, ADAMTS15, ADA2, TWF2, MME, HFE, CLEC2B, PRSS23, ATP8B1, KIF5C, ARHGAP18, SREBF1, PHTF2, PIP4K2A, STN1, TMEM242, DPP6, TXNL4A, BBS9, ZHX3, CTNND2, FZD6, GALNS, MYLK, PGPEP1, MDM2, HRC, COL5A2, EPAS1, KIF13A, ISM1, UBE2Q2, CDO1, PWP1, NSG1, IL17RA, SIGIRR, SCRN1, PVR, PCDH19, BCAP29, HDLBP, ANXA5, MT1E, NOMO1, EML2, MAP1LC3B, DLL4, PCDHGB5, CLPTM1L, TUBA1C, CSNK1G1, ITIH5, CCSER2, SLC29A4, SYT11, TOR4A, EHD1, VOPP1, PDGFA, FBLN5, TAPBP, MSN, PAK3, TRIP11, ATXN1, ERRFI1, PLSCR5, CRYBG3, ZDHHC14, HCFC2, INHBA, ALAS1, GMPS, PI15, BTN3A2, LPAR2, GPX3, ANO4, TAOK3, RAPGEF5, ATP7B, CSF1, HOXA7, SLC4A3, COASY, RESF1, CYP27C1, PHC3, CHURC1-FNTB, ANXA2, COL4A2, RGL3, TUSC2, STK17B, PIGB, FIBIN, UCHL1, PARP4, ZNF805, PHKB, PEA15, CORO1C, HM13, ARHGAP22, TMSB4X, PRKCZ, PRKAG1, TENM4, SPR, BCL2L1, CETN2, LRRC20, CDH6, TMEM132C, GALNT16, NME2, RGS1, ACTN1, ZBTB21, GREM1, MFN1, IL1RAP, AFAP1, CERCAM, TRIM22, ARHGEF40, CEP104, NPR1, ZBTB38, PTPN13, RILPL2, IRX3, BAG3, ID4, SERPINB1, KCTD21, COLEC11, SLC35B2, ADM, CNN3, IQCE, ST6GAL2, BOLA3, NPNT, AKR1C1, APOBEC3C, SULT1C2, GLIS3, TSPAN4, MAFB, ANPEP, PRICKLE1, TOX, LRRFIP2, SGIP1, TRPV2, ABAT, UGGT1, SHC3, PITPNM2, BMPR1B, BCL6, GREB1, VCF1, STING1, HFM1, CCDC85A, RBM47, MID1IP1, ANXA11, PHLDA3, RBM20, GABRB2, SMPD4, CPT1A, COL24A1, TST, PPP2R5B, FGF9, MGARP, RGL4, RASGRP1, TSLIG3A, SH3BP4, RAB37, ARF6, POLR1F, TNS3, GADD45B, LMAN1, PRR16, CD47, RCBTB2, ADK, LPL, TCEAL3, CAVIN2, STS, DPP4, HTATIP2, PCDHB10, CRABP2, FADS1, F11R, BMP5, RUNX2, SCN9A, TMTC2, ABCC9, LMO2, SLC38A10, SLC7A14, ROBO1, MT2A, EPSTI1, ATL3, MGST1, PARP9, LRRC8D, PLEKHO2, ESRRG, PPM1B, SHISA5, SH3RF3, LNPEP, RND3, AMPD3, ASB1, KRT10, CDH18, FGF5, ELOVL1, PPP1R9A, SLC9A7, SLC4A4, METTL15, RASSF2, KCTD10, NTRK2, EXOC6, PLOD3, ITGA6, MTSS1, RADIL, FOSL1, ARHGAP33, DNASE1L1, MMP14, FAM174A, CASP1, CYB561A3, ZBTB7B, JOSD2, PRKAG2, ABCA1, ARPC5, TRIM38, ARPC2, SLC2A10, CLN8, GRM7, TRIM14, ZNF578, DPH3, AIG1, ITSN2, SLC35E1, MMAA, STEAP3, UNC13C, CYB5B, ZNF331, TRIM21, NPDC1, TRIM4, EIF2AK2, KIFBP, NALF1, COL5A1, PHLDA2, PYGL, DLX1, SOX9, COL26A1, G6PD, TCEA3, ARHGEF25, TRAPPC1, AMER1, TES, LRRC3, STAT3, RAPGEF4, GRIA4, TONSL, LGALS3BP, HTR7, FRZB, PKM, PDCD1LG2, SOAT1, FBXL2, PALLD, TMEM192, EFNA3, GUCY1A1, CCPG1, MFSD6, WSCD1, TENM1, FNDC3B, STYXL1, ZNF256, ELOVL4, RAB3GAP1, COLEC12, RNF6, MLEC, MX1, SH2D3C, SSPN, PRXL2C, DTX3, GABRB3, SNX6, SEMA3C, GMPPA, RFLNA, MVB12B, CAND2, IL32, SAR1B, TGOLN2, THBS4, HPCAL1, SLITRK4, DALRD3, KBTBD11, TUBA1A, MAP4, PEX2, ARPC1B, B4GALT7, NPAS3, EXOC3L2, TSPAN13, PLAU, ORC6, MXRA8, RER1, BCAS4, GBP1, MCFD2, LSS, ZNF75A, GDF15, YIF1A, SPINK5, NDFIP2, CXCL6, GCLM, WDR86, P3H3, TBC1D25, BET1L, ESPL1, HERC3, TMED3, LAMC3, SPTAN1, METTL2B, LIMK2, GCNT1, LAMA2, LGI2, DCX, TP53INP2, AHNAK, TNFRSF21, FUCA1, ELF4, GATA3, ANKRD42, BCL2, HEG1, EDN1, CRELD1, CREBL2, GPR155, USP31, CDR2L, CCNDBP1, GAS6, DTX1, TRIM5, CDC42EP3, PFKP, SPRYD7, ADAMTS17, FMOD, FAM177A1, PPA1, KCNQ2, IAH1, PABPC5, ATP2B4, MOB3C, TRIM46, IRX2, BMAL2, PLA2R1, PODN, TP53I3, EIF6, RHOF, RHOC, IQGAP2, ANXA4, TM6SF1, ZGRF1, CLIP4, DSCAM, ZIC2, STC1, TMED7-TICAM2, RBP1, LATS2, NTM, ATP8B2, PRICKLE2, SYNJ1, CPXM1, ENTPD6, OAZ1, SQOR, CD44, FOXD1, PNPLA6, SMURF2, DCC, CFI, MDC1, ACOT11, FBXL13, SHISA6, ADAM9, TMEM263, SLC16A4, NAAA, LSR, LDB2, PIEZO1, SSR1, MYO5A, NR2F1, BOC, ZNF185, RCAN2, PTX3, SHF, APOL1, SETBP1, SFRP1, KLF9, CRYM, SLC31A2, CDC50A, CDKN2A, GALE, APLNR, NPY, EFHD1, TOMM7, GRK3, RRAGD, NRXN2, PMEL, FILIP1L, MOSPD1, TRH, SLC43A2, BACH2, PCNX1, EIF2D, PDXK, TMEM220, SMPD1, TMEM229A, SLC38A12, GPR19, ATAD3B, TAGLN, ITPRIP, TNFRSF10B, ST8SIA2, ABHD5, PMEPA1, ZFYVE21
